Paper: PMC5703987
Gene lists read by software from the paper's tables and supplementary files (Rummagene). Names were converted to human gene symbols, whatever the organism studied; row order is not kept.

Column: 41598_2017_Article_16728.nxml--Formulation_code
Caption: 24 h and the cumulative amount released after 28 days are presented in Table **1**  Composition of GMD-ISG formulations, their independent variables and observed dependent variablesX1F1F2F3F4F5F6F7F8F9F10F11F12F13F14F15
Genes (10): F12, F8, F7, F2, ATP5PF, F11, F9, F5, F3, F10
